Paper: PMC2850197
Source: Rummagene, which extracts columns of genes from supplementary tables. Genes are given as human symbols even where the study used another organism, and not in the table's order.

Column: nihms165362.nxml--Locus; nihms165362.nxml--Nearest_gene
Caption: decrease in AF risk, irrespective of the direction of their association with PR interval (**Table 4**)  Meta-analytic results for the association of the nine significant PR loci with atrial fibrillation. Meta-analyzed were results from a meta-analysis of prevalent AF conducted in the CHARGE cohorts, results from a meta-analysis of incident AF conducted in the CHARGE cohorts, results from the AFNET case-control study and results from the CCAF case-control study. The Bonferroni adjusted table-wide significance threshold is P= 0.05/9= 5.6E-03, the p(adjusted) column reports the significance thresholds after adjustment for 9 tests. For all five SNPs we identified as associated with AF the minor allele decreased the risk of AF irrespective of the direction of its effect on PR intervalMEIS1SCN5ASCN10AARHGAP24NKX2-5CAV1/CAV2WNT11SOX5TBX5/TBX3
Genes (7): ARHGAP24, MEIS1, NKX2-5, SCN10A, SCN5A, SOX5, WNT11
